Gene lists read by software from the paper's tables and supplementary files (Rummagene). Names were converted to human gene symbols, whatever the organism studied; row order is not kept.

Genes (30): AKR1C3, APP, ARPC5, ASPSCR1, ATP6V1E1, BROX, BZW1, CD46, CTPS2, EIPR1, GOLGA3, LIG1, MAK16, MMUT, OGT, OSTC, PDK3, POLD1, POLD2, PRIM2, PRKACA, PTK7, PYGL, RPL31, RPL39, SUMO1, TFB1M, TK1, UBA6, UROD
Column: pone.0341971.s004.xlsx-C1-Annotation-MyList; pone.0341971.s004.xlsx-C1-Annotation-Gene_Symbol

Genes (28): ALDOC, BOP1, CAVIN1, CLASP2, CLNS1A, DBNL, DNAAF5, EPB41L2, ESF1, FAU, FIP1L1, GNL3L, MRPL57, NKD1, PDAP1, PLS1, PROX1, RCL1, RPL13A, RPL14, RPL18A, RPL26, RPL26L1, RPS6, SHPK, SQSTM1, TXLNG, WDR74
Column: pone.0341971.s004.xlsx-C2-Annotation-MyList; pone.0341971.s004.xlsx-C2-Annotation-Gene_Symbol

Genes (47): ACACA, AP3B1, BAIAP2, BMS1, BRAT1, BRIX1, BYSL, BZW2, DDX27, DDX54, DDX56, DHX29, DNTTIP2, EBNA1BP2, EDF1, GNL3, GTPBP4, HMGCS1, MCMBP, MRFAP1, MYBBP1A, NIFK, NOC4L, NOP16, NOP9, NRDC, PCYT2, PDCD11, PUM3, RIC8A, RPL29, RPL35A, RPL36, RPL7L1, RPS23, RRS1, RSL1D1, S100A6, SBNO1, SDHAF2, SLC12A7, SSNA1, UBE2I, UCK2, UTP14A, UTP20, UTP6
Column: pone.0341971.s004.xlsx-C3-Annotation-MyList; pone.0341971.s004.xlsx-C3-Annotation-Gene_Symbol

Genes (34): APOBEC3B, CALU, CDK11A, CDK11B, CERS2, CHCHD1, CRAT, CST3, CWC15, DOLPP1, ERGIC2, ETHE1, GOLGB1, GPATCH1, GUF1, HTRA2, NDUFS5, NPC1, NUP42, PML, PPHLN1, PPL, RACGAP1, RAD50, RBBP6, SIN3A, SLC25A17, SNAP23, TASOR, TCF20, THOC5, TMED2, TMF1, ZNF687
Column: pone.0341971.s004.xlsx-C4-Annotation-MyList; pone.0341971.s004.xlsx-C4-Annotation-Gene_Symbol

Genes (24): BRD4, CAV1, CCDC51, CHCHD4, DHCR7, FAM3C, IGF2BP2, IKBIP, LRPAP1, MRPL48, MT-ND1, MTCH1, PDP1, PLK1, PLP2, RFC1, RMDN3, S100A14, SMARCA1, TRIM27, TRMT1L, VIRMA, VKORC1, ZFC3H1
Column: pone.0341971.s004.xlsx-C5-Annotation-MyList; pone.0341971.s004.xlsx-C5-Annotation-Gene_Symbol

Genes (18): ACSL5, BET1, BIRC5, BMI1, EED, FAM76B, FMR1, HLA-B, NCSTN, OGA, PARS2, PAXIP1, PITRM1, RDH14, SDF2, SLX9, TAPBP, TMT1A
Column: pone.0341971.s004.xlsx-C7-Annotation-MyList; pone.0341971.s004.xlsx-C7-Annotation-Gene_Symbol

Paper: PMC12890163
